Paper: PMC9660309
Gene lists read by software from the paper's tables and supplementary files (Rummagene). Names were converted to human gene symbols, whatever the organism studied; row order is not kept.

Column: fimmu-13-929289.nxml--Category; fimmu-13-929289.nxml--Unnamed_2
Caption: by five ranked methods in cytoHubba as being overlapped three times or more ( **Table 2**)  The hub genes for DEGS ranked in cytoHubbaEPCALDH1A1EGFNOX4LYNCRLF2ALDH3A1DNTTPTGS2TKTIGFBP3
Genes (9): EGF, PGD, ACAA2, TKT, NOX4, DNTT, G6PD, PTGS2, LYN

Column: fimmu-13-929289.nxml--The_hub_genes_for_DEGS_ranked_in_cytoHubba
Caption: by five ranked methods in cytoHubba as being overlapped three times or more ( **Table 2**)  The hub genes for DEGS ranked in cytoHubbaEPCALDH1A1EGFNOX4LYNCRLF2ALDH3A1DNTTPTGS2TKTIGFBP3
Genes (11): ACAA2, IGFBP3, PTGS2, NOX4, G6PD, TKT, DNTT, MCC, PGD, PTGER1, ALDH1A1

Column: fimmu-13-929289.nxml--Unnamed_3
Caption: by five ranked methods in cytoHubba as being overlapped three times or more ( **Table 2**)  The hub genes for DEGS ranked in cytoHubbaEPCALDH1A1EGFNOX4LYNCRLF2ALDH3A1DNTTPTGS2TKTIGFBP3
Genes (10): PGD, IGFBP3, TKT, PTGS2, DNTT, LYN, EGF, ALDH1A1, ALDH3A1, PRKDC

Column: fimmu-13-929289.nxml--Unnamed_4
Caption: by five ranked methods in cytoHubba as being overlapped three times or more ( **Table 2**)  The hub genes for DEGS ranked in cytoHubbaEPCALDH1A1EGFNOX4LYNCRLF2ALDH3A1DNTTPTGS2TKTIGFBP3
Genes (10): IGFBP3, DNTT, ALDH1A1, PTGS2, CRLF2, NOX4, EGF, LYN, TKT, ALDH3A1

Column: Table_1.docx-0-Gene_symbol
Caption: 2−ΔCt method. All primers sequences of the hub genes and GAPDH were listed in **Supplementary Table 1**  Click here for additional data file
Genes (10): ALDH3A1, TKT, NOX4, ACAA2, DNTT, PTGS2, ALDH1A1, EGF, LYN, GAPDH
